Paper: PMC5757641
Gene lists read by software from the paper's tables and supplementary files (Rummagene). Names were converted to human gene symbols, whatever the organism studied; row order is not kept.

Column: evx253.nxml--Gene_ID
Caption: were TOPORS and NNT, whereas F8, IGF-1, and BMP-2 had slightly lower prior odds (**table 2**)  The Gene Identification Information for RAD-Seq Markers That Were Outliers from Both LOSITAN and BayeScan Analyses, with Chromosomal Location, Gene Sequence Description, Min e-value, and Mean Similarity (blastn), as well as Gene Ontology Term Links (PANTHER)METRNARHGAP44TOPORSaZNF469IL20—CAMKK1TRIOBPF8bSYDE2LIPAIGF1bTRIM71USP24CLEC2LARHGEF10VIPR1MIEF1/MID51APEHTSPAN19TTLL11DCIRMRPL54ARHGEF18MED10BMP2bNNTaTLE2
Genes (26): VIPR1 NNT CLEC2L ZNF469 TRIM71 ARHGEF10 TRIOBP IL20 MED10 METRN MRPL54 USP24 CLEC4A BMP2 CAMKK1 LIPA TOPORS TTLL11 IGF1 APEH ARHGAP44 TSPAN19 F8 ARHGEF18 SYDE2 TLE2
